Paper: PMC8798533
Gene lists read by software from the paper's tables and supplementary files (Rummagene). Names were converted to human gene symbols, whatever the organism studied; row order is not kept.

Column: tcr-09-11-6867.nxml--Gene_symbol
Caption: ****  The TOP50 downregulated genes (Lnc00675 vs. si-Lnc00675)DBF4BKAT2BFAM50BCPSF4LLOC651337NOC3LMED23DPH2FOXN2SLCO3A1TMEM63ARBM5MAP4IRF3SUGCTIQSEC2ELMOD3MEF2BNBUNC80LRRC8CELF4METTL20C2CD4CZBTB7CNEUROD2RASD3PCDHGC4TMEM254ANK2LOC101928000SLC31A1LOC100133985LINC01349CHERPSPRR2CNDRG1SLC9A4GSTM2P1OR2A2PFKFB3TPSAB1KIF2CSLC6A8ITGA11ANXA2RGINS1LOC283887FAM178ACLEC12BGCRG224
Genes (42): ANK2, ANXA2R, BORCS8, C2CD4C, CHERP, CLEC12B, CPSF4L, DBF4B, DPH2, ELF4, ELMOD3, ETFBKMT, FAM50B, FOXN2, GINS1, IQSEC2, IRF3, ITGA11, KAT2B, KIF2C, LRRC8C, MAP4, MED23, NDRG1, NEUROD2, NOC3L, OR2A2, PCDHGC4, PFKFB3, RAB44, RBM5, SLC31A1, SLC6A8, SLC9A4, SLCO3A1, SLF2, SUGCT, TMEM254, TMEM63A, TPSAB1, UNC80, ZBTB7C
